Paper: PMC3038600
Source: Rummagene, which extracts columns of genes from supplementary tables. Genes are given as human symbols even where the study used another organism, and not in the table's order.

Column: JOBES2011-475786.nxml--Gene
Caption: the expression of genes encoding for the monoamine oxidases A and B in adipocytes (**Table 2**)  Gene expression in visceral adipocytes from semicarbazide-drinking or control miceAmine oxidases:MAO-AMAO-BAOC2AOC3Adipokines:AdiponectinResistinleptinIL-6TNF-alphaApelinFuel metabolism:GLUT1GLUT4LPL
Genes (10): LPL, TNF, LEP, AOC3, MAOB, AOC2, MAOA, SLC2A4, IL6, SLC2A1
